Paper: PMC6842931
Gene lists read by software from the paper's tables and supplementary files (Rummagene). Names were converted to human gene symbols, whatever the organism studied; row order is not kept.

Column: fgene-10-01053.nxml--Gene
Caption: genetic variance was on BTA 6. The top 10 ranked windows are summarized in **Table 3**  Candidate genes for five semen traitsPSMB5NR5A2PRMT5NPC1FSCN1ACTBPDE3AIQCJLXH8DMRT1
Genes (9): ACTB, DMRT1, FSCN1, IQCJ, NPC1, NR5A2, PDE3A, PRMT5, PSMB5
